Source: Rummagene, which extracts columns of genes from supplementary tables. Genes are given as human symbols even where the study used another organism, and not in the table's order.

Genes (6): F13A1 MYL9 PCTP PDE5A RAB1B RAB31
Column: v1.xml-Table_1-Gene; v1.xml-Table_2-Gene

Paper: PMC11608153
